Gene lists read by software from the paper's tables and supplementary files (Rummagene). Names were converted to human gene symbols, whatever the organism studied; row order is not kept.

Genes (19): ALAS2, ATP1B2, DAAM2, DNAJC6, DPEP2, FCGR1A, FLT3, GFUS, GLRX5, GMPR, GRAMD1C, HDGF, NRG1, PIP4K2A, PNP, SELENBP1, SIAH2, SLC4A1, STOM
Column: v1.xml-Table_2-Gene

Paper: PMC4262595
